Paper: PMC4134484
Gene lists read by software from the paper's tables and supplementary files (Rummagene). Names were converted to human gene symbols, whatever the organism studied; row order is not kept.

Column: 431_2014_Article_2311.pdf-2-Table_2_Differential_methylation_of_genes_detected_from_microchip_arrays
Genes (25): ABCF1, ANGPTL6, BDNF, BEST2, CALML3, CCNG2, CDX2, CERS3, CES2, DRC3, ENO2, FOXS1, GPRIN2, HEATR6, HRAS, LEO1, MLNR, PANX2, PEAR1, PPDPF, PSAP, SLC24A2, STOML2, TAFA5, TOM1L2

Column: 431_2014_Article_2311.pdf-2-Unnamed_1
Genes (43): ACTL10, ADAM15, AP2A2, AREG, ARHGEF18, BCL11B, BFSP1, BRMS1L, CAPN15, CCDC177, CDK3, CDV3, CFAP92, CPEB3, CXorf38, ECE2, EXOC3L4, F7, GRIN2D, H3C13, HECW1, HES3, HNRNPLL, IDH3G, IGSF9B, IRX1, LYSMD3, MARCHF5, NEXMIF, PCDH10, PITX1, PODNL1, PPP1R2, PWWP2B, RAD50, RORC, RTN3, SLC15A4, SPSB4, STIMATE, TBC1D23, TBC1D9, TNFRSF6B
